Paper: PMC12700638
Source: Rummagene, which extracts columns of genes from supplementary tables. Genes are given as human symbols even where the study used another organism, and not in the table's order.

Column: v1.xml-Table_A2-Gene
Genes (7): GATA3, NOTCH1, MMP2, ACTB, KRT7, ITGA5, GCM1
